Paper: PMC4856077
Gene lists read by software from the paper's tables and supplementary files (Rummagene). Names were converted to human gene symbols, whatever the organism studied; row order is not kept.

Column: 1251.nxml--Gene; 1251.nxml--Genes
Caption: 65_3 MC1R haplotype showed a significant regression of frequency against latitude (Figure 2 and **Table 4**)  The least-squares regressions of frequencies of individuals bearing a specified network or SNP vs. latitude for the populations indicated in Table 1 from the frequency and sample size data given in Table 4TYRP1, TYR, VDRTYRP1TYRVDRVDR, MC1R, SLC24A5, SLC45A2MC1RSLC24A5SLC45A2
Genes (6): TYRP1, VDR, MC1R, SLC24A5, SLC45A2, TYR

Column: supp_g3.115.026773_FileS1.xls-SNPs-Unnamed_2
Caption: Supplemental Material
Genes (6): TYRP1, TYR, KITLG, SLC45A2, OCA2, VDR
